Source: Rummagene, which extracts columns of genes from supplementary tables. Genes are given as human symbols even where the study used another organism, and not in the table's order.

Genes (1102): AAR2, AASDHPPT, ABCB7, ABCD3, ABCE1, ABCF1, ABCF2, ACACA, ACACB, ACIN1, ACLY, ACOT1, ACOT7, ACOT9, ACTB, ADAR, ADNP, ADPRS, ADRM1, AFDN, AGO2, AHNAK, AHSA1, AIMP2, AKAP8, AKAP8L, ALDH18A1, ALG5, ALYREF, ANGEL2, ANKHD1, ANLN, ANXA2, AP2B1, AP2M1, AP3B1, AP3D1, AP3M1, AP3S1, AQR, ARCN1, ARF1, ARF4, ARF5, ARF6, ARFGAP1, ARID3B, ARL1, ARPIN-AP3S2, ASS1, ATAD3A, ATAD3B, ATP1A1, ATP2A2, ATP5F1A, ATP5F1B, ATP5F1C, ATP5MG, ATP5MK, ATP6V1H, ATRX, ATXN2, ATXN2L, AURKB, BAG2, BAG3, BAZ1A, BAZ1B, BCAS2, BCL2L2-PABPN1, BCLAF1, BCOR, BLVRA, BOLA2, BRD4, BRIP1, BRIX1, BUB3, C11orf58, C1QBP, C1orf35, C1orf52, CACTIN, CAD, CALD1, CAMK2D, CAND1, CANX, CAPRIN1, CAPZA1, CAPZA2, CAPZB, CBX1, CBX3, CCAR1, CCAR2, CCDC47, CCNK, CCNL2, CCNT1, CCT2, CCT3, CCT4, CCT5, CCT6A, CCT7, CCT8, CD2AP, CD2BP2, CDC37, CDC5L, CDC73, CDIPT, CDK1, CDK11A, CDK12, CDK13, CDK2, CDK9, CDKN2AIP, CELF1, CELF2, CENPV, CEPT1, CFAP20, CFDP1, CFL1, CHAMP1, CHD4, CHD8, CHERP, CHMP4B, CHORDC1, CIZ1, CKAP5, CLINT1, CLPTM1L, CLTC, CMPK1, CMTR1, CNN3, COPA, COPB1, COPG1, COPG2, CORO1B, CORO1C, CPEB4, CPSF1, CPSF2, CPSF3, CPSF4, CPSF6, CPSF7, CRK, CRKL, CRMP1, CRNKL1, CRTC3, CSDE1, CSE1L, CSNK2A2, CSNK2A3, CSTF2T, CSTPP1, CTBP2, CTPS1, CTTN, CUL1, CUL4B, CYFIP2, DAP3, DARS1, DAZAP1, DCAF7, DDX1, DDX10, DDX17, DDX18, DDX20, DDX21, DDX23, DDX24, DDX27, DDX39A, DDX39B, DDX3X, DDX42, DDX46, DDX47, DDX5, DDX50, DDX54, DDX55, DDX56, DDX6, DEK, DGCR8, DHFR, DHX15, DHX30, DHX40, DHX8, DHX9, DIDO1, DIMT1, DIS3, DKC1, DLD, DNAJA1, DNAJB1, DNAJC8, DNM1L, DNM2, DNTTIP2, DOLPP1, DPM1, DPYSL2, DPYSL5, DRG1, DROSHA, DSP, DUT, DVL2, DYNC1H1, DYNLL1, EBNA1BP2, ECD, EDC4, EEF1A1, EEF1D, EEF1G, EEF2, EFHD2, EFTUD2, EIF2AK2, EIF2S2, EIF2S3, EIF3A, EIF3B, EIF3C, EIF3D, EIF3E, EIF3F, EIF3G, EIF3I, EIF3L, EIF3M, EIF4A1, EIF4A3, EIF4B, EIF4E, EIF4E2, EIF4G1, EIF4G3, EIF4H, EIF5, EIF5A, EIF6, ELAVL1, EMD, ENO1, EPB41, EPB41L3, EPPK1, EPRS1, ERAL1, ERLIN1, ERLIN2, ESF1, ESRP2, ETF1, EWSR1, EXOSC10, EXOSC2, EXOSC9, EZR, FAF2, FAM120A, FAM50A, FANCI, FARSA, FASN, FASTKD4, FBL, FEN1, FIP1L1, FKBP4, FLNA, FLOT1, FMR1, FTSJ3, FUBP1, FUBP3, FUS, FXR1, FXR2, G3BP1, GADD45GIP1, GART, GATAD2B, GBF1, GCN1, GIGYF2, GMPS, GNAS, GNL2, GNL3, GPATCH1, GPATCH8, GPKOW, GRWD1, GSPT1, GTF2E2, GTF2F1, GTF2F2, GTF2I, GTF3C4, GTF3C5, GTPBP4, GTSE1, H1-10, H1-2, H1-4, H2AC19, H2AC21, H2AX, H2AZ1, H2BC17, H2BC18, H3C1, H3C15, H4C15, HACD3, HACL2, HAT1, HAX1, HCFC1, HDAC1, HDAC2, HDGFL2, HDLBP, HELLS, HEXIM1, HINT1, HLCS, HM13, HMGB1, HNRNPA0, HNRNPA1, HNRNPA2B1, HNRNPA3, HNRNPAB, HNRNPC, HNRNPD, HNRNPDL, HNRNPF, HNRNPH1, HNRNPH2, HNRNPH3, HNRNPK, HNRNPL, HNRNPLL, HNRNPM, HNRNPR, HNRNPU, HNRNPUL1, HNRNPUL2, HP1BP3, HSD17B10, HSD17B12, HSP90AA1, HSP90AB1, HSPA1A, HSPA1L, HSPA2, HSPA4, HSPA5, HSPA6, HSPA8, HSPA9, HSPD1, HSPH1, HUWE1, HYOU1, IARS1, ICMT, IDH3B, IFIT5, IGF2BP1, IGF2BP2, IGF2BP3, IK, ILF2, ILF3, IPO11, IPO7, IQGAP1, IRAK1, IRS4, JMJD1C, JPT1, JUN, KDM3B, KHDRBS1, KHSRP, KIAA1143, KIF22, KIF23, KIF4A, KIF5B, KIFBP, KIFC1, KPNA1, KPNA2, KPNA6, KPNB1, KRT1, KRT10, KRT18, KRT19, KRT2, KRT8, KRT9, LARP1, LARP4, LARP4B, LARP7, LARS1, LBR, LENG8, LMF2, LMNB1, LONP1, LRPPRC, LRRC40, LRWD1, LSM12, LSM14A, LSM4, LUC7L2, LUC7L3, LYPLA2, MACROH2A1, MAP2K1, MAPRE2, MASTL, MATR3, MBD3, MBNL1, MCCC1, MCCC2, MCM3, MCM4, MCM5, MCM6, MCM7, MCRIP1, MDC1, MED1, MEPCE, METTL3, MFAP1, MKI67, MLEC, MLF2, MLH1, MMS19, MORC2, MOV10, MRE11, MRPL1, MRPL12, MRPL13, MRPL15, MRPL17, MRPL18, MRPL19, MRPL2, MRPL20, MRPL21, MRPL22, MRPL23, MRPL24, MRPL27, MRPL28, MRPL3, MRPL30, MRPL35, MRPL37, MRPL38, MRPL39, MRPL4, MRPL41, MRPL43, MRPL44, MRPL45, MRPL47, MRPL49, MRPL50, MRPL52, MRPL58, MRPL9, MRPS10, MRPS14, MRPS16, MRPS17, MRPS18B, MRPS2, MRPS22, MRPS23, MRPS24, MRPS25, MRPS26, MRPS27, MRPS28, MRPS30, MRPS31, MRPS34, MRPS35, MRPS5, MRPS6, MRPS7, MRPS9, MRTFB, MSH2, MSH3, MSH6, MTA1, MTA2, MTHFD1, MTREX, MYBBP1A, MYEF2, MYH10, MYH9, MYL6, MYO1B, MYO1C, NAA10, NACA, NAMPT, NAP1L1, NASP, NAT10, NCAPG, NCAPH, NCBP1, NCOA2, NCOA3, NCOA5, NDUFA10, NDUFA5, NDUFA9, NELFE, NIP7, NKRF, NME1, NNT, NOC2L, NOC3L, NOL10, NOL6, NOLC1, NONO, NOP2, NOP56, NOP58, NOPCHAP1, NOSIP, NPEPPS, NPLOC4, NPM1, NSA2, NSRP1, NSUN2, NUB1, NUBP2, NUCKS1, NUCLEOLIN, NUDC, NUDT21, NUFIP2, NUMA1, NUP107, NUP153, NUP155, NUP205, NUP214, NUP42, NUP50, NUP93, NXF1, OGT, ORC2, ORC3, OSBPL8, PA2G4, PABPC1, PABPC4, PAICS, PAPOLA, PARK7, PARP1, PAXBP1, PC, PCBP1, PCBP2, PCCA, PCCB, PCF11, PCID2, PCNP, PDAP1, PDCD11, PDCD2L, PDCD5, PDCD6, PDCD6IP, PDIA6, PDLIM5, PES1, PFDN2, PFDN5, PFKL, PFKP, PGAM5, PHAX, PHB1, PHB2, PHF3, PHF6, PHGDH, PICALM, PKM, PKN2, PLIN3, PLK1, PLOD1, PMS1, PNISR, PNN, POGZ, POLA1, POLD3, POLDIP3, POLH, POLR2A, POP1, PPA1, PPHLN1, PPIA, PPIL1, PPIL2, PPIL3, PPIL4, PPM1G, PPP1CA, PPP1CB, PPP1CC, PPP1R10, PPP1R2, PPP2R1A, PPP2R2A, PPP4R2, PPP4R3A, PRAF2, PRCC, PRDX1, PRDX2, PRDX6, PRKAA1, PRKACB, PRKDC, PRMT1, PRMT2IP, PRMT5, PRPF19, PRPF3, PRPF38A, PRPF4, PRPF40A, PRPF6, PRPF8, PRPS1, PRPS2, PRRC2A, PRRC2B, PRRC2C, PSIP1, PSMC2, PSMC4, PSMC5, PSMD14, PSMD2, PSMD3, PSMD4, PSMD6, PSME3, PSME3IP1, PSPC1, PTBP1, PTBP2, PTBP3, PTCD3, PTDSS1, PTPN11, PUF60, PUM1, PUS7, QKI, RAB13, RAB14, RAB1B, RAB21, RAB2A, RAB5A, RAB5C, RACK1, RAD50, RAE1, RALY, RAN, RANBP1, RANBP2, RANBP3, RANGAP1, RARS1, RAVER1, RAVER2, RBBP4, RBBP6, RBBP7, RBFOX2, RBM10, RBM12, RBM12B, RBM14, RBM15, RBM17, RBM20, RBM22, RBM25, RBM26, RBM27, RBM28, RBM33, RBM34, RBM39, RBM4, RBM45, RBM47, RBM6, RBM7, RBMS1, RBMX, RBMXL1, RCC2, RFC1, RFC4, RHEB, RNF113A, RNF20, RNF40, RNMT, RNPS1, RP9, RPA1, RPA2, RPA3, RPL10, RPL10A, RPL11, RPL12, RPL13, RPL13A, RPL14, RPL15, RPL17, RPL18, RPL18A, RPL19, RPL21, RPL22, RPL23, RPL23A, RPL24, RPL26, RPL27, RPL27A, RPL28, RPL29, RPL3, RPL30, RPL31, RPL32, RPL34, RPL35A, RPL36A, RPL36AL, RPL37A, RPL38, RPL4, RPL5, RPL6, RPL7, RPL7A, RPL7L1, RPL8, RPL9, RPLP0, RPLP2, RPN1, RPN2, RPP30, RPRD1B, RPRD2, RPS11, RPS12, RPS13, RPS14, RPS15A, RPS16, RPS17, RPS2, RPS20, RPS23, RPS24, RPS26, RPS27, RPS28, RPS29, RPS3, RPS3A, RPS4X, RPS6, RPS7, RPS8, RPS9, RPSA, RRP1B, RSL1D1, RTCB, RTF1, RTRAF, RUVBL1, RUVBL2, SAE1, SAFB, SAFB2, SAP18, SAP30BP, SAR1A, SART1, SART3, SCAF4, SCAF8, SCAMP3, SCML2, SDCBP, SEC61A1, SEC61A2, SEC63, SERBP1, SERPINH1, SET, SF1, SF3A1, SF3A2, SF3A3, SF3B1, SF3B2, SF3B3, SF3B4, SF3B5, SF3B6, SFPQ, SFXN1, SIN3B, SLBP, SLC16A1, SLC1A5, SLC25A1, SLC25A10, SLC25A11, SLC25A13, SLC25A3, SLC25A4, SLC25A5, SLC25A6, SLC2A1, SLC4A1AP, SLK, SLTM, SLU7, SMARCA1, SMARCA4, SMARCA5, SMARCE1, SMC1A, SMC2, SMC3, SMC4, SMCHD1, SMG7, SMNDC1, SNRNP200, SNRNP40, SNRNP70, SNRPA, SNRPA1, SNRPB, SNRPB2, SNRPD1, SNRPD3, SNW1, SNX2, SON, SPART, SPC24, SPDL1, SPEN, SPNS1, SQSTM1, SREK1, SRFBP1, SRP14, SRP68, SRPK1, SRPRA, SRRM1, SRRM2, SRSF1, SRSF10, SRSF11, SRSF2, SRSF3, SRSF4, SRSF6, SRSF7, SRSF9, SSB, SSR4, SSRP1, STAG2, STAT1, STAT3, STAU1, STEEP1, STK38, STMN1, STOML2, STRAP, STRBP, STT3A, STUB1, SUB1, SUGP1, SUGP2, SULT1A1, SULT1A2, SUPT16H, SUPT3H, SUPT5H, SURF4, SYMPK, SYNCRIP, TAF15, TAF6L, TAF7, TAGLN2, TARDBP, TASOR, TBC1D15, TCERG1, TCF20, TCOF1, TCP1, TDRD3, TECR, TFIP11, THOC2, THRAP3, TIAL1, TIGAR, TIMM23, TIMM44, TIMM50, TIPRL, TLN1, TM9SF3, TMEM165, TMEM33, TMPO, TNPO1, TNPO2, TNPO3, TNRC6A, TNRC6B, TOMM22, TOMM40, TOP1, TOP2A, TOR1AIP2, TOX4, TP53, TPR, TPX2, TRA2A, TRA2B, TRAP1, TRIM25, TRIM28, TRIP13, TRIR, TSNAX, TUBB, TUBB2A, TUBB2B, TUBB4A, TUBB4B, TUBB6, TUBG1, TUFM, TXN, TXNL1, U2AF1, U2AF2, U2SURP, UBA1, UBA2, UBA52, UBAP2, UBAP2L, UBE2I, UBE2NL, UNC45A, UPF1, UQCRC2, USO1, USP10, USP14, USP15, USP7, VAPA, VARS1, VDAC1, VDAC2, VDAC3, VIM, VRK1, WAC, WAPL, WARS1, WBP11, WBP4, WDR33, WDR36, WDR70, WDR77, WDR82, WIPI2, WRNIP1, WWOX, XAB2, XIAP, XPO1, XPOT, XRCC1, XRCC5, XRCC6, XRN1, XRN2, YARS1, YARS2, YBX1, YBX3, YJU2, YLPM1, YTHDC1, YTHDC2, YTHDF1, YTHDF2, YTHDF3, YWHAE, ZBTB33, ZC3H11A, ZC3H14, ZC3H4, ZC3HAV1, ZC3HC1, ZCCHC3, ZCCHC8, ZFR, ZNF281, ZNF318, ZNF326, ZNF622, ZNF638, ZNF703, ZRANB2, ZYX
Column: 12915_2017_398_MOESM1_ESM.xlsx-BioID-MS_SAINT-Unnamed_2
Caption: genomic DNA were used to identify a mutation causing a premature stop codon in C25A**1**  Xcel file containing Tables S1–S8. Table S1 Partial rescue of gna-2(qa705) maternal effect embryonic lethality by sup-46(RNAi). Table S2 HNRNPM and MYEF2 SAINT table. Table S3 HNRNPM and MYEF2 proximal proteins in RNA granules and RNA-associated complexes. See also Fig. 2. Table S4 Proteins of the nucleolus (cellular compartment GO:0005730; 862 proteins) associated with HNRNPM and MYEF2. Table S5 RNASeq data of transcript abundance in wildtype and sup-46(qa710). Table S6 Transcripts showing splicing differences between wildtype and sup-46(qa710). Table S7 Worm strains generated in this study. Table S8 Sequences used to generate the MYEF2 sequence logo. (XLSX 1939 kb)

Paper: PMC5513350
